Paper: PMC12267283
Source: Rummagene, which extracts columns of genes from supplementary tables. Genes are given as human symbols even where the study used another organism, and not in the table's order.

Column: fpls-16-1615076.nxml-Table_3-Target_name
Genes (8): CA1, CA12, CA2, CA9, ESR2, FABP3, MMP1, MMP3
